Paper: PMC8891179
Gene lists read by software from the paper's tables and supplementary files (Rummagene). Names were converted to human gene symbols, whatever the organism studied; row order is not kept.

Column: nxab411_supplemental_file.docx-2-Gene_name
Caption: **Supplemental Figure 1**  Click here for additional data file
Genes (49): CDH1 TLR5 DEFB1 CA2 LYZ SLC6A19 LGR5 MUC13 SLC16A1 SLC38A2 SLC30A5 CAT CLDN3 IL18 NOX1 SLC5A6 KRT20 OCLN PYY CLDN1 MUC2 SPDEF REG3G PIGR SLC7A7 HES1 ALPI SLC36A1 SLC16A10 MYLK MKI67 SLC1A5 GPX2 MUC1 TJP2 GAPDH CLDN2 NOS2 VIL1 KLF4 TJP1 PCNA AQP8 SOX9 GPX1 MYD88 SLC15A1 SOD1 SLC38A5
